Source: Rummagene, which extracts columns of genes from supplementary tables. Genes are given as human symbols even where the study used another organism, and not in the table's order.

Genes (7): GAPDH, IFIT1, IFIT3, IRF1, ISG15, MX1, STAT1
Column: fphar-15-1471182.nxml-TABLE_1-Gene_name

Genes (22): APOL4, CCL20, CCL8, CIITA, CLIC2, CSF3, CX3CL1, CXCL10, CXCL11, CXCL9, GBP4, GBP5, GBP7, IDO1, ITK, NEURL3, OR2I1, PLA1A, SLAMF8, TBX21, XAF1, XIRP1
Column: fphar-15-1471182.nxml-TABLE_3-Gene_name

Genes (725): ABCA1, ABCB4, ABCC3, ABCG1, ABCG2, ABHD12, ABI3, ADAM8, ADAMTS4, ADAMTS7, ADAP1, ADAP2, ADGRG3, AIM2, AK8, AKR1B10, ALDH1B1, ALDH3B1, ALOX5AP, AMZ1, ANPEP, ANXA1, ANXA2, ANXA4, AOAH, APBB1IP, APOBEC1, APOBR, APRT, ARHGAP11A, ARHGAP19, ARHGAP22, ARHGAP25, ARHGAP30, ARHGAP9, ARHGDIB, ARL11, ARL4C, ARPC5, ARRB2, ASPM, ATP13A2, ATP1A3, ATP6V0C, ATP6V0D2, ATP6V1B2, ATP6V1C1, ATP8B4, AURKA, AURKB, B3GNT7, B4GALNT1, B4GALT5, B4GALT6, BASP1, BATF, BCL2A1, BCL2L11, BEX1, BEX2, BID, BIN2, BIRC5, BLNK, BRINP1, BSN, BST1, BTK, BUB1B, C1QA, C1QB, C1QC, C1R, C1S, C3, C3AR1, C4B, C5AR1, C6, CALHM6, CAPG, CARD9, CASP4, CCDC148, CCDC88B, CCL15, CCL17, CCL2, CCL22, CCL23, CCL3, CCL4, CCL7, CCL8, CCNA2, CCNB1, CCNB2, CCNF, CCR1, CCR5, CD14, CD180, CD200R1, CD200R1L, CD22, CD244, CD276, CD28, CD300A, CD300C, CD300LB, CD300LD, CD300LF, CD33, CD37, CD38, CD4, CD44, CD48, CD52, CD53, CD5L, CD63, CD68, CD72, CD80, CD83, CD84, CD86, CDA, CDC20, CDCA3, CDCA7L, CDCA8, CDK1, CDK18, CDK20, CDKN2A, CELA1, CEMIP, CENPE, CENPF, CENPN, CEP55, CERK, CERS6, CFB, CFI, CFP, CH25H, CHI3L1, CHIA, CKAP2L, CLEC12A, CLEC4D, CLEC4E, CLEC5A, CLEC6A, CLEC7A, CLN8, CLSPN, CLU, CMTM3, CMTM7, CNDP2, CNR2, COL12A1, COL5A2, COL8A1, COMP, CORO1A, CORO2A, COTL1, CP, CRABP2, CREG1, CREG2, CRLF1, CSF1R, CSF2RA, CSF2RB, CSF3R, CST6, CSTB, CTHRC1, CTSA, CTSB, CTSD, CTSK, CTSS, CTSV, CTSZ, CX3CL1, CXCL12, CXCL13, CXCL16, CXCL6, CXCR2, CXCR4, CYBA, CYBB, CYFIP2, CYP4F3, CYTH4, CYTIP, DAGLB, DBF4, DCLK1, DDAH1, DEF6, DKK2, DLGAP5, DNAJB13, DNASE1L1, DNASE2, DOCK2, DPP7, E2F1, E2F8, ECRG4, EEPD1, EMP1, ENDOU, EVI2A, EVL, F10, F5, F7, FABP5, FAM78A, FCER1G, FCGR1A, FCGR2A, FCGR2B, FCGR3A, FCGR3B, FCRL1, FERMT3, FES, FGD3, FGF7, FGR, FMN1, FN1, FNIP2, FOXM1, FRRS1, FRZB, FTH1, FTL, FUCA2, FXYD5, FYB1, FZD9, GADD45A, GALC, GALNS, GALNT12, GALNT3, GALNT6, GAS2L3, GBA1, GCH1, GDA, GDF15, GDF3, GDPD1, GJB3, GJB4, GJB5, GLA, GLB1, GLIPR1, GLIPR2, GLIS3, GLTP, GM2A, GNGT2, GNS, GPNMB, GPR137B, GPR157, GPR176, GPR35, GPR65, GPR88, GPSM3, GRAMD1B, GRIN2A, GRN, GUSB, HAL, HASPIN, HAVCR2, HCLS1, HCST, HEXA, HEXB, HGF, HHAT, HK3, HLA-E, HMGA1, HMMR, HMOX1, HPGDS, HPSE, HS6ST2, HTATIP2, HTR2B, HVCN1, ICAM1, IFI16, IFI30, IFITM1, IGF2R, IGSF6, IL10RA, IL10RB, IL12RB2, IL13RA1, IL18BP, IL18RAP, IL1A, IL1B, IL1RN, IL21R, IL2RG, IL36R, IL3RA, IL6, IL7R, ILDR2, INCENP, INPP5D, IPCEF1, IQGAP3, IRF5, IRF8, ISM1, ITGAM, ITGAX, ITGB2, ITIH4, KCNAB2, KCNK13, KCNK6, KCNN4, KIF15, KIF20A, KIF20B, KIF22, KIF23, KIF26B, KIF2C, KIF4A, KLHDC8A, KLHL6, KNOP1, KNSTRN, KSR2, KYNU, LACC1, LAIR1, LAPTM5, LAT2, LBP, LCN2, LCP1, LCP2, LGALS3, LGMN, LHFPL2, LILRA4, LILRB1, LILRB2, LILRB4, LIPA, LITAF, LOX, LOXL2, LPAR5, LPCAT2, LPXN, LRP12, LRRC25, LRRC8B, LTBP2, LUM, LY86, LY9, LYN, LYZ, MAFB, MAMDC2, MAN1C1, MAN2A1, MAN2B1, MAN2B2, MAP3K9, MARCHF1, MARCKSL1, MATK, MCM5, MCOLN2, MCOLN3, MCTP1, MCUB, MDFIC, MEFV, MELK, METRNL, MFGE8, MFSD1, MFSD12, MILR1, MIS18BP1, MISP3, MKI67, MLPH, MMP12, MMP13, MMP14, MMP19, MMP2, MMP27, MMP3, MMP8, MOCOS, MPEG1, MRGPRE, MS4A14, MS4A6A, MS4A7, MSR1, MT2A, MYO16, MYO1E, MYO1F, MYO1G, MYO5A, MYO7A, NAGLU, NAIP, NAPSA, NCAPG, NCAPH, NCEH1, NCF1, NCF2, NCF4, NCKAP1L, NDC80, NECTIN4, NEIL3, NEK2, NEK6, NEURL3, NFAM1, NFKBID, NFKBIE, NGF, NHERF1, NHSL3, NLRC3, NLRP1, NPL, NPY, NRROS, NUAK2, NUF2, OAS1, OAS3, OLR1, OSBPL8, OSM, OSMR, OTULINL, P2RX4, P2RY14, P2RY6, P4HA3, PANX1, PARVB, PARVG, PBK, PCDHB4, PCLAF, PDE1B, PDPN, PFKFB4, PIK3AP1, PIK3CD, PIK3R5, PIMREG, PKIB, PKP1, PLA2G15, PLA2G7, PLAU, PLAUR, PLCB2, PLCL2, PLD3, PLEK, PLK1, PLTP, PLVAP, PLXDC1, PLXNC1, PMAIP1, PNPLA7, PPIC, PPM1H, PRCP, PREX1, PRG4, PRKAR1B, PROCR, PROM1, PRR13, PSAP, PSD4, PSTPIP1, PTAFR, PTK2B, PTPN1, PTPN6, PTPN7, PTPRC, PTPRE, PTPRO, PTX3, PYCARD, RAB15, RAB19, RAB20, RAB3IL1, RAB7B, RAB8B, RACGAP1, RAD51AP1, RAI14, RAP2B, RARRES1, RASAL3, RASGEF1B, RASSF5, RENBP, RFTN1, RGS1, RGS10, RGS14, RHOG, RHOH, RHOV, RILPL2, RINL, RNASEL, RNF128, RNF149, RNF180, RNH1, RPS6KA1, RRAGD, RRM2, RUNX1, RUNX3, S100A4, S100A8, S100A9, SACK1F, SAP30, SASH3, SCAMP5, SCIMP, SCLY, SDC1, SDC3, SDCBP, SDF2L1, SELE, SELP, SELPLG, SEMA4D, SERINC2, SERPINA3, SERPINB6, SERPINB9, SGK1, SH2D1B, SH3BGRL3, SH3BP2, SHCBP1, SHISA3, SHISA9, SIRPA, SIRPB1, SLA, SLAMF7, SLAMF8, SLC11A1, SLC15A3, SLC18A1, SLC25A13, SLC25A45, SLC29A3, SLC2A6, SLC2A9, SLC35F6, SLC37A2, SLC38A12, SLC39A11, SLC3A2, SLC43A2, SLC68A1, SLC7A11, SLC7A7, SLC8B1, SLCO2A1, SLFN11, SLFN12, SLFN12L, SLURP1, SNCG, SNX20, SNX5, SNX8, SOAT1, SOAT2, SOCS3, SOX4, SPAG5, SPC24, SPC25, SPDL1, SPI1, SPINT1, SPP1, SPSB4, SRGN, ST6GALNAC4, STAC2, STING1, SUSD3, SYK, SYN1, SYNGR1, TBXAS1, TCIRG1, TEC, TFEC, TGFB1, TGIF1, THBS1, TICAM2, TIFA, TIFAB, TIMP1, TIPE2, TLL1, TLR1, TLR2, TLR6, TLR7, TLR8, TM4SF19, TMEM106A, TMEM144, TMEM171, TMEM176A, TMEM176B, TMEM178A, TMEM273, TMEM40, TMEM86A, TMSB10, TNC, TNFAIP2, TNFAIP3, TNFAIP6, TNFRSF11B, TNFRSF1B, TNFSF13B, TNFSF8, TNIP3, TNN, TOP2A, TPD52, TPX2, TREM2, TREML2, TRIM29, TRIM59, TRIP13, TROAP, TRPM2, TRPM6, TSPOAP1, TTC9, TTK, TTYH2, TUBA1C, TUBB3, TYROBP, UAP1L1, UBASH3B, UCP2, UGT1A9, ULBP1, UNC93B1, UPP1, VASH2, VAT1, VAV1, VCAM1, VILL, VMP1, VSIG4, VSIR, WAS, WDFY4, WDR91, ZC3H12D, ZMYND15
Column: Table2.xlsx-Sup_Table_S2-HUMAN_SYMBOL

Genes (45): ADAMTS4, B4GALT5, C1R, C1S, C3, C4B, CASP4, CCL2, CCL8, CFB, CNDP2, COXFA4L3, CTSS, CX3CL1, CXCL6, FCGR2A, HLA-E, ICAM1, IFI16, IFITM1, IL18BP, IL1A, IL3RA, IL6, IL7R, IRF8, LITAF, NEURL3, NFKBIE, OAS1, OAS3, PLAUR, PTX3, RUNX1, SH3BP2, SLAMF8, SLC15A3, TIFA, TNFAIP2, TNFAIP3, TNFAIP6, TNFRSF1B, TNFSF13B, VCAM1, ZMYND15
Column: Table3.xlsx-Sup_Table_S3-IFNy_LPS_TREATED_HMEC; Table3.xlsx-Sup_Table_S3-Unnamed_6

Genes (535): AANAT, ABHD16A, ACKR4, ACSS1, ADAMTS4, ADAMTS6, ADAP1, ADAR, ADPRH, AKIP1, ALPK1, ALPK2, AMER1, ANKRD1, ANKRD33B, ANO4, ANXA2R, APOBEC3F, APOBEC3G, APOL1, APOL2, APOL3, APOL4, APOL6, ARAP2, ARHGAP28, ARHGAP4, ARID5A, ARID5B, ARL9, ASPHD2, ATF3, AZIN2, B3GALNT1, B4GALT5, BACH1, BAK1, BATF2, BATF3, BBC3, BCAR3, BCL2A1, BCL2L14, BCL3, BCL6, BDKRB1, BDKRB2, BIK, BIRC2, BIRC3, BMAL2, BOC, BST2, BTN3A1, BTN3A3, C19orf12, C1R, C1RL, C1S, C2, C20orf141, C2CD4A, C2CD4B, C3, C4A, C4B, C4orf54, C6orf132, CA13, CACNA1A, CACNA1I, CALHM6, CASP1, CASP10, CASP4, CASP7, CCDC68, CCL2, CCL20, CCL5, CCL7, CCL8, CCN1, CCND1, CD274, CD38, CD40, CD47, CD7, CD74, CD83, CDC42SE2, CDCP1, CEACAM1, CEBPB, CEBPD, CFB, CFLAR, CIITA, CIMAP1B, CISH, CITED4, CLDN1, CLEC2B, CLIC2, CMPK2, CNDP2, COLEC12, COXFA4L3, CPXM1, CRYBG1, CSF1, CSF2, CSF3, CSRNP1, CTSS, CX3CL1, CXCL1, CXCL10, CXCL11, CXCL2, CXCL3, CXCL5, CXCL6, CXCL8, CXCL9, CYLD, DAPK2, DCUN1D3, DDX60, DDX60L, DENND2B, DENND3, DES, DEXI, DGKG, DHX58, DLL1, DNPEP, DPY19L2, DRAM1, DTX3L, DUSP10, DUSP5, EDNRA, EFNA1, EHD1, EID3, EIF4E3, ELF3, ENC1, EPB41L4A, EPSTI1, ESM1, ETS1, ETS2, ETV6, ETV7, F3, FAM107A, FAM167B, FAM241A, FAS, FBXO6, FCGR2A, FGF2, FGF5, FHAD1, FLT1, FOSL1, FOSL2, FST, FZD5, G0S2, GBP1, GBP2, GBP3, GBP4, GBP5, GBP7, GCH1, GDNF, GEM, GIMAP2, GIMAP4, GIMAP6, GIMAP8, GJD3, GOLM1, GPR37L1, GPR68, GPRC5B, GRAMD2B, GSAP, HAPLN3, HDAC9, HELB, HELZ2, HERC6, HIVEP1, HIVEP2, HLA-DMA, HLA-DOA, HLA-DOB, HLA-DPA1, HLA-DRA, HLA-DRB1, HLA-E, HLA-F, HOATZ, HSBP1L1, ICAM1, IDO1, IFI16, IFI27, IFI35, IFI44, IFI44L, IFI6, IFIH1, IFIT1, IFIT2, IFIT3, IFIT5, IFITM1, IFNAR2, IKZF2, IL12A, IL12RB1, IL15, IL15RA, IL18BP, IL1A, IL1B, IL31RA, IL32, IL3RA, IL4I1, IL4R, IL6, IL7, IL7R, INHBA, IRAK2, IRF1, IRF2, IRF7, IRF8, IRF9, ISG15, ISG20, ITGAL, ITK, JAK2, JAK3, KCNG2, KCNJ15, KCNJ2, KDR, KIAA0040, KIAA1217, KLF10, KLF4, KLF6, KREMEN1, KRT17, L3HYPDH, LACTB, LAD1, LAMP3, LAP3, LAYN, LGALS9, LIF, LIMA1, LITAF, LRCH2, LRRC32, LRRN4, LRRTM2, LTB, LY96, LYPD5, MAB21L2, MAFB, MAFF, MAN1A1, MAP2, MAP2K3, MAP3K8, MB21D2, MDGA1, MEFV, MET, MFSD2A, MITD1, MLKL, MMAA, MMP25, MOB3C, MRAS, MRPS24, MSC, MSRB1, MSX1, MT2A, MX1, MX2, NABP1, NAMPT, NEDD4L, NEDD9, NEURL3, NFKB1, NFKB2, NFKBIA, NFKBID, NFKBIE, NFKBIZ, NGF, NINJ1, NIPAL4, NKX3-1, NLRC5, NLRP3, NMI, NNMT, NOCT, NOD2, NRCAM, NUAK2, NUB1, NUDCD1, OAS1, OAS2, OAS3, OASL, OGFR, OPTN, OXTR, P2RX7, PARP10, PARP12, PARP14, PARP8, PARP9, PCDH7, PDCD1LG2, PDGFRA, PDP1, PHACTR1, PHF11, PHLDA1, PHLDB2, PIK3AP1, PIM1, PKDCC, PLA1A, PLAAT4, PLAUR, PLEKHF1, PLK2, PLK3, PLPP3, PLSCR1, PLVAP, PMAIP1, PML, POU2F2, PPA1, PPP2R5B, PRDM1, PRMT2IP, PRR5, PRRG4, PRRT2, PSMB10, PSMB8, PSMB9, PSTPIP2, PTGER4, PTGFR, PTP4A3, PTX3, RASGRP3, RASSF5, RBCK1, RBM47, RBMXL1, REC8, RELA, RELB, RHBDF2, RHEBL1, RIGI, RIPK2, RND1, RND3, RNF114, RNF144B, RNF19B, RNF213, RRAD, RSAD2, RTP4, RUNX1, RUNX3, S1PR1, S1PR3, SAA1, SAA2, SAMD11, SAMD4A, SAMD9, SAMD9L, SAMHD1, SBK3, SBNO2, SCARF1, SCN9A, SCO2, SDC4, SDSL, SECTM1, SEPTIN4, SERPINB2, SERPINE1, SERPING1, SETBP1, SH3BP2, SH3RF3, SHB, SHFL, SHISAL1, SIX1, SLAMF8, SLC12A7, SLC15A3, SLC25A28, SLC37A1, SLC38A5, SLFN11, SMAD3, SMTNL1, SNTB2, SOCS1, SOCS3, SOWAHB, SOX7, SP100, SP110, SP140L, SPOCD1, SPRY4, SPTLC3, SQOR, SSPN, SSTR2, ST6GAL1, STARD8, STAT1, STAT2, STAT5A, STC1, STOM, STOML1, SUSD6, SYNPO2, SYTL3, TAP1, TAP2, TBKBP1, TBX21, TCAF2, TCIM, TENT5A, TGFB2, TGM2, TIFA, TIMP3, TLR4, TMEM140, TMEM158, TMEM171, TMEM217, TMEM229B, TMEM255B, TMEM51, TNC, TNF, TNFAIP1, TNFAIP2, TNFAIP3, TNFAIP6, TNFAIP8, TNFRSF14, TNFRSF1B, TNFRSF9, TNFSF10, TNFSF13B, TNFSF15, TNFSF18, TNIP1, TP63, TRAF1, TRAFD1, TRIB1, TRIB2, TRIM21, TRIM22, TRIM25, TRIM47, TRIM69, TYMP, UBE2L6, UNC5A, USP18, USP43, VAMP5, VCAM1, VEGFC, VPS9D1, WARS1, WTAP, XAF1, XIRP1, XRN1, ZC3H12A, ZC3H12C, ZC3HAV1, ZFP36, ZMYND15, ZNF267, ZNFX1, ZSWIM4
Column: Table1.xlsx-Sup_Table_S1-IFNy_LPS_TREATED_HMEC

Genes (537): AANAT, ABHD16A, ACKR4, ACSS1, ADAMTS4, ADAMTS6, ADAP1, ADAR, ADPRH, AKIP1, ALPK1, ALPK2, AMER1, ANKRD1, ANKRD33B, ANO4, ANXA2R, APOBEC3F, APOBEC3G, APOL1, APOL2, APOL3, APOL4, APOL6, ARAP2, ARHGAP28, ARHGAP4, ARID5A, ARID5B, ARL9, ASPHD2, ATF3, AZIN2, B3GALNT1, B4GALT5, BACH1, BAK1, BATF2, BATF3, BBC3, BCAR3, BCL2A1, BCL2L14, BCL3, BCL6, BDKRB1, BDKRB2, BIK, BIRC2, BIRC3, BMAL2, BOC, BST2, BTN3A1, BTN3A3, C19orf12, C1R, C1RL, C1S, C2, C20orf141, C2CD4A, C2CD4B, C3, C4A, C4B, C4orf54, C6orf132, CA13, CACNA1A, CACNA1I, CALHM6, CASP1, CASP10, CASP4, CASP7, CCDC68, CCL2, CCL20, CCL5, CCL7, CCL8, CCN1, CCND1, CD274, CD38, CD40, CD47, CD7, CD74, CD83, CDC42SE2, CDCP1, CEACAM1, CEBPB, CEBPD, CFB, CFLAR, CIITA, CIMAP1B, CISH, CITED4, CLDN1, CLEC2B, CLIC2, CMPK2, CNDP2, COLEC12, COXFA4L3, CPXM1, CRYBG1, CSF1, CSF2, CSF3, CSRNP1, CTSS, CX3CL1, CXCL1, CXCL10, CXCL11, CXCL2, CXCL3, CXCL5, CXCL6, CXCL8, CXCL9, CYLD, DAPK2, DCUN1D3, DDX60, DDX60L, DENND2B, DENND3, DES, DEXI, DGKG, DHX58, DLL1, DNPEP, DPY19L2, DRAM1, DTX3L, DUSP10, DUSP5, EDNRA, EFNA1, EHD1, EID3, EIF4E3, ELF3, ENC1, EPB41L4A, EPSTI1, ESM1, ETS1, ETS2, ETV6, ETV7, F3, FAM107A, FAM167B, FAM241A, FAS, FBXO6, FCGR2A, FGF2, FGF5, FHAD1, FLT1, FOSL1, FOSL2, FST, FZD5, G0S2, GBP1, GBP2, GBP3, GBP4, GBP5, GBP7, GCH1, GDNF, GEM, GIMAP2, GIMAP4, GIMAP6, GIMAP8, GJD3, GOLM1, GPR37L1, GPR68, GPRC5B, GRAMD2B, GSAP, HAPLN3, HDAC9, HELB, HELZ2, HERC6, HIVEP1, HIVEP2, HLA-DMA, HLA-DOA, HLA-DOB, HLA-DPA1, HLA-DRA, HLA-DRB1, HLA-E, HLA-F, HOATZ, HSBP1L1, ICAM1, IDO1, IFI16, IFI27, IFI35, IFI44, IFI44L, IFI6, IFIH1, IFIT1, IFIT2, IFIT3, IFIT5, IFITM1, IFNAR2, IKZF2, IL12A, IL12RB1, IL15, IL15RA, IL18BP, IL1A, IL1B, IL31RA, IL32, IL3RA, IL4I1, IL4R, IL6, IL7, IL7R, INHBA, IRAK2, IRF1, IRF2, IRF7, IRF8, IRF9, ISG15, ISG20, ITGAL, ITK, JAK2, JAK3, KCNG2, KCNJ15, KCNJ2, KDR, KIAA0040, KIAA1217, KLF10, KLF4, KLF6, KREMEN1, KRT17, L3HYPDH, LACTB, LAD1, LAMP3, LAP3, LAYN, LGALS9, LIF, LIMA1, LITAF, LRCH2, LRRC32, LRRN4, LRRTM2, LTB, LY96, LYPD5, MAB21L2, MAFB, MAFF, MAN1A1, MAP2, MAP2K3, MAP3K8, MB21D2, MDGA1, MEFV, MET, MFSD2A, MITD1, MLKL, MMAA, MMP25, MOB3C, MRAS, MRPS24, MSC, MSRB1, MSX1, MT2A, MX1, MX2, NABP1, NAMPT, NEDD4L, NEDD9, NEURL3, NFKB1, NFKB2, NFKBIA, NFKBID, NFKBIE, NFKBIZ, NGF, NINJ1, NIPAL4, NKX3-1, NLRC5, NLRP3, NMI, NNMT, NOCT, NOD2, NRCAM, NUAK2, NUB1, NUDCD1, OAS1, OAS2, OAS3, OASL, OGFR, OPTN, OXTR, P2RX7, PARP10, PARP12, PARP14, PARP8, PARP9, PCDH7, PDCD1LG2, PDGFRA, PDP1, PHACTR1, PHF11, PHLDA1, PHLDB2, PIK3AP1, PIM1, PKDCC, PLA1A, PLAAT4, PLAUR, PLEKHF1, PLK2, PLK3, PLPP3, PLSCR1, PLVAP, PMAIP1, PML, POU2F2, PPA1, PPP2R5B, PRDM1, PRMT2IP, PRR5, PRRG4, PRRT2, PSMB10, PSMB8, PSMB9, PSTPIP2, PTGER4, PTGFR, PTP4A3, PTX3, RASGRP3, RASSF5, RBCK1, RBM47, RBMXL1, REC8, RELA, RELB, RFLNA, RHBDF2, RHEBL1, RIGI, RIPK2, RND1, RND3, RNF114, RNF144B, RNF19B, RNF213, RRAD, RSAD2, RTP4, RUNX1, RUNX3, S1PR1, S1PR3, SAA1, SAA2, SAMD11, SAMD4A, SAMD9, SAMD9L, SAMHD1, SBK3, SBNO2, SCARF1, SCN9A, SCO2, SDC4, SDSL, SECTM1, SEPTIN4, SERPINB2, SERPINE1, SERPING1, SETBP1, SH3BP2, SH3RF3, SHB, SHFL, SHISAL1, SIX1, SLAMF8, SLC12A7, SLC15A3, SLC25A28, SLC37A1, SLC38A5, SLFN11, SMAD3, SMTNL1, SNTB2, SOCS1, SOCS3, SOD2, SOWAHB, SOX7, SP100, SP110, SP140L, SPOCD1, SPRY4, SPTLC3, SQOR, SSPN, SSTR2, ST6GAL1, STARD8, STAT1, STAT2, STAT5A, STC1, STOM, STOML1, SUSD6, SYNPO2, SYTL3, TAP1, TAP2, TBKBP1, TBX21, TCAF2, TCIM, TENT5A, TGFB2, TGM2, TIFA, TIMP3, TLR4, TMEM140, TMEM158, TMEM171, TMEM217, TMEM229B, TMEM255B, TMEM51, TNC, TNF, TNFAIP1, TNFAIP2, TNFAIP3, TNFAIP6, TNFAIP8, TNFRSF14, TNFRSF1B, TNFRSF9, TNFSF10, TNFSF13B, TNFSF15, TNFSF18, TNIP1, TP63, TRAF1, TRAFD1, TRIB1, TRIB2, TRIM21, TRIM22, TRIM25, TRIM47, TRIM69, TYMP, UBE2L6, UNC5A, USP18, USP43, VAMP5, VCAM1, VEGFC, VPS9D1, WARS1, WTAP, XAF1, XIRP1, XRN1, ZC3H12A, ZC3H12C, ZC3HAV1, ZFP36, ZMYND15, ZNF267, ZNFX1, ZSWIM4
Column: Table1.xlsx-Sup_Table_S1-Unnamed_1

Paper: PMC11747033
